Source: Rummagene, which extracts columns of genes from supplementary tables. Genes are given as human symbols even where the study used another organism, and not in the table's order.

Genes (12): EIF2AK2, LEPR, PTEN, NFATC1, TNFRSF11A, CTSK, SQSTM1, PDCD4, TGIF2, MITF, TRAF3, TNFSF11
Column: diseases-12-00252.nxml-Table_2-Target

Genes (6): TRAF3, LEPR, TRAF6, STAT3, CSF1, PTEN
Column: diseases-12-00252.nxml-Table_3-Target

Genes (10): DNPEP, BMP7, DLX5, SMAD3, TOB2, RUNX2, MMP13, SMAD1, SMAD4, SMAD5
Column: diseases-12-00252.nxml-Table_6-Target

Paper: PMC11507001
